Gene lists read by software from the paper's tables and supplementary files (Rummagene). Names were converted to human gene symbols, whatever the organism studied; row order is not kept.

Genes (142): ABCG2 ABL2 ADORA2B AKIRIN2 ANKRD28 ANXA1 APOBEC3B AQP9 AREG ARID5B ASNS ASTN1 ATF3 ATP5F1B B4GALT6 BCL2A1 BMP6 BMPR1A C1R CAV1 CCDC144A CCL7 CCR7 CD247 CD3D CD52 CD55 CD83 CDK14 CDS1 CFHR2 CHI3L2 CKS2 CNMD CNN3 CRIP1 CSN1S1 CTNNAL1 CXCL9 CXCR6 DEFB1 DIO2 DNAJB4 DPYSL3 DUSP4 DUSP5 ENO2 F2R F3 FAM169A FBP1 FCAR FHL1 FSTL1 GABRG2 GBP2 GEM GPC4 GZMB HCAR3 HES1 HSD17B6 HSPA8 IDO1 IFI27 IFNG IFRD1 IL1RAP IL2RB INPP5F ITGA7 JCHAIN KCNJ15 KCNV1 KLRB1 KLRD1 LAG3 LAMP3 LMO7 LPL MAFF MARCO MAS1 MCM9 MMP1 MRNIP MT1A MT1X MTHFD2 MTMR11 MYOF NEDD9 NET1 NMB NME5 NR4A2 P2RY14 PCLAF PDLIM1 PHLDA1 PHLDA2 PI3 PLOD2 PMAIP1 PPARG PPEF1 PRKG2 PSD3 RACK1 RGS1 RGS13 RHOH RRAD RSAD2 S100A8 S100P SH2D1A SLC27A2 SLC2A2 SLC2A3 SLC39A8 SLCO1B1 SNAPC1 SPINK1 SPRY1 SPRY2 SYNE2 TCHH TIMP4 TKTL1 TNFAIP3 TNFSF14 TRIM9 TSC22D1 TULP2 VCAN WARS1 WSCD2 ZBTB43 ZEB1 ZNF165 ZNF423
Column: 18_2024_5196_MOESM7_ESM.xlsx-Table_S1-Unnamed_18

Genes (445): ABHD3 ABI3 ACAA1 ACTB ACTR3 ADA AGTRAP AIF1 AIP ALDOA AMPD2 ANKRD13D ANP32B AP1S2 AP2A1 APOBEC3A APOBEC3C ARAP2 ARHGAP27 ARHGAP30 ARHGAP4 ARHGDIB ARHGEF1 ARID3A ARL6IP5 ARPC1B ARPC2 ARPC3 ARPC4 ARPC5 ARRB1 ARRB2 ARRDC1 ATG16L2 ATG3 BATF3 BCL2A1 BID BIN2 BLOC1S1 BLVRA BRI3 BTG1 BTK CALHM2 CALM3 CAMK1 CAP1 CAPNS1 CAPZA1 CAPZA2 CAPZB CASP1 CASP4 CCDC12 CCDC57 CCDC88C CCM2 CCND3 CCNI CCZ1 CD300A CD300C CD300E CD37 CD47 CD48 CD52 CD55 CD68 CD79B CDA CDC42 CDC42EP3 CDH23 CDKN1C CDKN2D CEBPA CEBPB CFD CFL1 CFP CHMP4B CHST2 CIRBP CKB CLEC7A CNIH4 CNN2 COMMD7 CORO1A COTL1 COX6A1 COX7A2L CPPED1 CRBN CSF1R CSK CSNK2B CTSS CUX1 CX3CR1 CXCL16 CYFIP2 CYTH4 CYTIP DAZAP2 DBNL DEDD2 DIAPH1 DOCK5 DOCK8 DOK2 DPEP2 DRAP1 DUSP5 DUSP6 EEF1A1 EEF2 EIF2S3 EIF3D EIF3E EIF3F EIF3H EIF3K EIF3L EIF4A2 EIF4E2 EMP3 ERGIC1 ERICH1 EVI2B EVL FAM110A FAM32A FAM89B FCER1G FCGR3A FGD2 FGR FKBP1A FKBP8 FLI1 FLNA FMNL1 FOXP1 FXYD5 FYN GAPT GBP2 GCH1 GDI2 GIMAP2 GIMAP7 GLIPR1 GMFG GNAI2 GNB2 GNG2 GPBAR1 GPSM3 GRK6 GSTK1 GYG1 H1-10 HADHA HAGH HCK HCLS1 HHEX HIGD2A HLA-C HLA-E HMGN2 HMOX1 HRH2 HSD17B11 ICAM2 ICAM3 ICAM4 IDH3G IER5 IFI30 IFITM2 IFITM3 IKZF1 IMPDH1 ITGA4 ITGAL JUNB KLF2 KLF3 KRAS LCP1 LEPROTL1 LFNG LGALS9 LILRA2 LILRB1 LILRB2 LIMD2 LMO2 LRRC25 LRRFIP1 LSM10 LSM6 LST1 LTA4H LTB LY6E LYL1 LYN LYPLA1 LYST MAFB MAP2K3 MAP3K1 MAPKAPK3 MARCKSL1 MBD2 MED4 MKRN1 MRPS35 MS4A7 MSN MTHFS MTMR11 MTSS1 MXD3 MYD88 MYL6 MYO1F MYO1G N4BP2L2 NAA10 NAAA NACA NADK NAP1L1 NCF2 NFKBIZ NKTR NOL7 NR1H2 NUDT16 NUMB OAS1 OAZ1 OTUB1 OXA1L OXR1 PABPC1 PABPC4 PAG1 PAIP2 PCGF5 PDLIM2 PFDN6 PFN1 PGAM1 PGK1 PGLS PHF19 PIK3AP1 PILRA PKN1 PLAC8 PLAGL2 PNISR POU2F2 PPCDC PPDPF PPM1G PPM1N PPP1CA PPP1R12A PRAM1 PRELID1 PRKCB PRR13 PSMA4 PSMB10 PSMB9 PSMD4 PSME1 PTGES3 PTP4A2 PTP4A3 PTPN18 PTPN6 PTPRC PYCARD RAB24 RAB8A RABGAP1L RAC2 RALB RALY RAP1B RARA RASAL3 RASGRP2 RASSF5 RBCK1 RBM3 RELT RGL4 RGS18 RGS19 RHOB RHOC RHOF RHOG RIN3 RNF144B RNH1 ROGDI RPL10 RPL10A RPL11 RPL14 RPL18A RPL21 RPL23A RPL26 RPL27A RPL30 RPL31 RPL35A RPL36A RPL4 RPL5 RPL8 RPS15A RPS19 RPS27 RPS29 RPS4X RPSA RRAS RSL1D1 RSL24D1 RXRA S100A11 S100A4 S100A6 S1PR4 SCIMP SEC11A SECTM1 SELPLG SEPTIN6 SEPTIN9 SERP1 SERPINA1 SF1 SH2D3C SH3BGRL SH3BGRL3 SH3BP1 SH3BP2 SHISA5 SHKBP1 SIGLEC10 SIRT7 SLC11A1 SLC24A4 SLC25A6 SLC2A6 SLC31A2 SLC43A2 SLC44A2 SLC7A7 SNAP23 SNRPB SNX10 SNX18 SNX20 SOX4 SP110 SPI1 SPN SRSF5 SSBP4 SSH2 SSNA1 SSR2 STK10 STK17B STX10 STXBP2 SUN2 SUPT4H1 SVIL SYF2 SYTL1 TADA3 TBC1D10C TBCB TBXAS1 TCF7L2 TCIRG1 TERF2IP TESC TGFB1 TKT TLE4 TMC6 TMEM134 TMEM154 TMEM9B TMPO TNFRSF14 TNFRSF1B TNFSF10 TPM3 TPPP3 TRAF3IP3 TRAPPC1 TSC22D3 TSC22D4 TSPO TUBA1A TUBA4A TXNIP UBE2I UBE2J1 UNC119 UNC93B1 UQCRB UTRN VAMP2 VASP VMA22 VMP1 VPS28 WARS1 WAS WDR11 ZBTB7A ZDHHC1 ZFAND5 ZNF580 ZNF703 ZRSR2
Column: 18_2024_5196_MOESM7_ESM.xlsx-Table_S1-Unnamed_19

Genes (168): A2M ABCA1 ADAP2 AHR AKR1B1 ANKH AP1B1 AP2A2 APOC1 APOE ARHGAP18 ARL4C ARL6IP1 ATF3 ATP1B1 AXL BAIAP2 BTG2 C1QA C1QB C1QC C2 CCL18 CCL3 CCL4 CCND1 CD14 CD4 CD59 CD74 CD81 CD83 CHMP1B CITED2 CKS2 CLTC CREG1 CREM CTSB CTSC CTSD CTSZ CXCL12 CXCL2 CXCL3 CYFIP1 DAB2 DAPK1 DNAJA4 DNAJB1 DNASE1L3 EGR1 EGR2 ENPP2 ETV5 F13A1 FCGR2A FCGRT FGL2 FOSB FPR3 FRMD4B FTL FUCA1 GATM GLUL GNPDA1 GPNMB GPR183 GPR34 HBEGF HERPUD1 HES1 HLA-DMA HLA-DMB HLA-DPA1 HLA-DPB1 HLA-DQA1 HLA-DRA HLA-DRB1 HMOX1 HSP90AA1 HSP90AB1 HSP90B1 HSPA1A HSPA1B HSPB1 HSPH1 ICAM1 IDH1 IER3 IGF1 IL2RA ITGB5 ITM2B JUN KCNMA1 LACC1 LAMP1 LGMN LIPA LMNA LPAR6 LY96 MAF MAFB MARCKS ME1 MERTK MFSD1 MPEG1 MS4A4A MS4A6A MS4A7 MSR1 NCF4 NENF NPC2 NR4A1 NR4A2 NR4A3 NRP1 PDK4 PLD3 PLTP PMP22 PRDM1 PRNP PRXL2A PSAP PTMS QKI RB1 RGL1 RGS1 RGS10 RNASE1 RNASE6 SASH1 SDC3 SERPINF1 SGK1 SLC40A1 SLC7A8 SLCO2B1 SPATS2L SPRED1 STAB1 STMN1 TCF4 TFRC TGFBI TIMP2 TIPARP TMEM176A TMEM176B TMEM37 TNFAIP3 TNFRSF21 TSPAN4 TTYH3 UBB VMO1 VOPP1 WWP1 ZFHX3 ZFP36L1 ZNF331
Column: 18_2024_5196_MOESM7_ESM.xlsx-Table_S1-Unnamed_20

Genes (65): A2M ACP5 ANXA2 APOC1 APOE ASAH1 ATP6V1F BCAP31 C1QA C1QB C1QC CALR CAPG CCL18 CD59 CD63 CD81 CD9 CREG1 CTSA CTSB CTSD CTSZ CYP27A1 DNASE1L3 FABP3 FABP5 FAM20C FCGRT FPR3 FTL FUCA1 GM2A GPNMB GRN GSN HEXB IGSF6 LAMP1 LGALS3 LGMN LIPA MGST3 MMP14 MMP9 NPC2 NPL NR1H3 NUPR1 OTOA PLA2G7 PLD3 PLIN2 PLTP PRDX1 PSAP RNASE1 SDC2 SDS SPP1 TMEM176A TMEM176B TREM2 TXN VAT1
Column: 18_2024_5196_MOESM7_ESM.xlsx-Table_S1-Unnamed_21

Genes (97): ADAR ANKRD22 APOBEC3A APOL6 ATF5 BAZ1A BST2 CCL2 CCL8 CCR1 CD69 CHMP5 CMPK2 CXCL10 CXCL11 DDX60L DYNLT1 EIF2AK2 EPSTI1 GBP1 GBP4 GBP5 GCH1 GIMAP4 GLUL GMPR HERC5 IDO1 IFI16 IFI27 IFI35 IFI44 IFI44L IFI6 IFIH1 IFIT1 IFIT2 IFIT3 IFITM1 IFITM2 IFITM3 IL1RN IL4I1 IRF1 IRF7 ISG15 ISG20 LAP3 LGALS9 LY6E MNDA MT2A NAPA NEXN NMI NUPR1 OAS1 OAS2 OAS3 OASL PARP14 PARP9 PLAC8 PLEK PLSCR1 PML PNPT1 PSMA4 PSMB8 PSMB9 PSME2 RABGAP1L RBCK1 RIGI RNF213 RSAD2 SAMD9 SAMD9L SERPING1 SP100 SP110 SPATS2L SSB STAT1 STAT2 TAP1 TIMP1 TNFSF10 TNFSF13B TRIM22 UBE2L6 USP18 VAMP5 WARS1 XAF1 XRN1 ZC3HAV1
Column: 18_2024_5196_MOESM7_ESM.xlsx-Table_S1-Unnamed_22

Genes (33): AP1S2 APOBEC3A CD300E CD37 CD52 CFP CORO1A COTL1 EMP3 FGR FKBP1A IFI30 IFITM2 IFITM3 KLF2 LIMD2 LST1 LTA4H PLAC8 POU2F2 PRELID1 PTP4A2 PTPN6 RHOC RPL18A S100A10 S100A4 S100A6 SERPINA1 SH3BGRL3 STXBP2 TSPO TXNIP
Column: 18_2024_5196_MOESM7_ESM.xlsx-Table_S1-Unnamed_23

Genes (90): ANKRD22 APOE APOL3 ATF5 ATOX1 B2M BIRC3 C1QA C1QB CCL18 CCL4 CCL8 CD274 CD38 CD40 CD63 CD74 CST7 CTSB CTSC CTSH CTSZ CXCL1 CXCL10 CXCL11 CXCL9 DNASE1L3 DRAM1 ENPP2 GBP1 GBP2 GBP4 GBP5 HAPLN3 HLA-A HLA-B HLA-C HLA-DPA1 HLA-DPB1 HLA-DQA1 HLA-DQB1 HLA-DRA HLA-DRB1 HLA-DRB5 ICAM1 IDO1 IL18BP IL32 IL4I1 IL7R IRF1 ISG15 ISG20 LAMP3 LAP3 LGALS2 LILRB4 LITAF MMP9 MT2A MTHFD2 NINJ1 NR1H3 PARP14 PLA2G7 PLAAT4 PLEK PLEKHO1 PPA1 PRDX1 PSMB8 PSMB9 PSME2 PTGDS SERPING1 SLAMF7 SLAMF8 SNX10 SOD2 STAT1 TAP1 TMEM176A TMEM176B TNFAIP2 TNFSF10 TNFSF13B TXN UBE2L6 VAMP5 WARS1
Column: 18_2024_5196_MOESM7_ESM.xlsx-Table_S1-Unnamed_24

Genes (38): ATF3 C1QA C1QB C1QC CD74 CD83 CHMP1B CLEC10A CPVL CST3 CXCR4 DNAJB1 DUSP2 GPR183 HERPUD1 HES1 HLA-DMA HLA-DMB HLA-DPA1 HLA-DPB1 HLA-DQA1 HLA-DQB1 HLA-DRA HLA-DRB1 HLA-DRB5 HSP90AA1 HSP90AB1 HSPA1A HSPA8 IL1B JUNB LMNA NR4A2 NR4A3 PRDM1 RGS1 SGK1 ZNF331
Column: 18_2024_5196_MOESM7_ESM.xlsx-Table_S1-Unnamed_25

Genes (234): ACAP2 ACTB ADD3 AGTPBP1 AGTRAP AHNAK ANXA1 AP1S2 APLP2 APOBR ARHGEF40 ASGR1 ASGR2 BST1 CAPN2 CARS2 CCDC69 CCND3 CCNL1 CCNY CCR2 CD300E CD302 CD36 CD37 CD44 CD52 CD55 CD93 CDA CDC42 CDC42EP3 CDC42SE1 CDKN2D CEBPB CEBPD CFP CKAP4 CLEC4A CLEC7A CNPY3 COMMD6 CORO1A COX7A2L CREB5 CRISPLD2 CRTAP CSF3R CSTA CTSS CYBB CYP1B1 DAZAP2 DMXL2 DPYD DUSP1 DUSP6 EEF1D EFHD2 EIF2S3 EIF3E EIF3H EIF3M EIF4E3 EMB EMP3 ENTPD1 ERICH1 EVI2A EVI2B FBXL5 FGR FKBP1A FLNA FMNL1 FOS FPR1 FXYD5 GCA GLIPR2 GMFG GPSM3 H1-10 H3-3B HCST HEBP2 HIPK3 HMGB2 HSD17B11 IER2 IL17RA IQGAP1 IRAK3 ITGAM JUND KCNE3 KLF2 KLF6 LCP1 LENG8 LGALS1 LGALS2 LILRB2 LIMD2 LRRFIP1 LRRK2 LSM6 LST1 LTA4H LTB4R LYST LYZ MBNL1 MBOAT7 MCL1 MDM4 MEGF9 METTL9 MGST1 MNDA MSN MTMR11 MYH9 MYO1F MYO1G NCF1 NDUFB1 NFE2 NRG1 NRGN NUMB NUP214 OSCAR PABPC1 PFDN5 PGD PGLS PLAC8 PLBD1 PLP2 POLE4 POU2F2 PRKCB PSTPIP1 PTPRC QPCT RASGRP2 RASSF2 RBP7 RCSD1 RGS18 RGS2 RHOB RPL12 RPL13 RPL18A RPL21 RPL26 RPL28 RPL29 RPL32 RPL34 RPL35A RPL36 RPL36A RPL37 RPL38 RPL39 RPL7 RPLP1 RPLP2 RPS11 RPS14 RPS15 RPS15A RPS24 RPS28 RPS3A RTN3 RXRA S100A10 S100A12 S100A4 S100A6 S100A8 S100A9 SCAND1 SELL SERPINA1 SERPINB1 SET SH3BGRL3 SH3KBP1 SLC11A1 SLC25A37 SLC2A3 SORL1 SSH2 STXBP2 SULF2 SULT1A1 TKT TLE4 TLR2 TMEM107 TMEM167A TMEM170B TMEM71 TMEM91 TNFSF13B TRAF3IP3 TREM1 TRMT1 TSC22D3 TSPO TUBA1A TUBA4A TXNIP UBA52 UBE2R2 UQCRB USP3 VAMP2 VCAN VCL VIM VMP1 VNN2 WDR74 YPEL3 ZBED11 ZEB2 ZFP36L2 ZNF467
Column: 18_2024_5196_MOESM7_ESM.xlsx-Table_S1-Unnamed_26

Genes (113): ACAP1 AKNA ARL4C BATF BCL11B BIRC3 BTG1 CCL4 CCL5 CCND2 CD2 CD247 CD27 CD3D CD3E CD3G CD52 CD6 CD69 CD7 CD8A CD8B CD96 CHST12 CLEC2D CLIC3 CMC1 CNOT6L CORO1A CST7 CTSW CXCL13 CXCR4 CYTIP DUSP2 DUSP4 ETS1 EVL FGFBP2 FKBP11 FYN GIMAP7 GNG2 GNLY GPR171 GZMA GZMB GZMH GZMM HOPX ICOS IFITM1 IKZF3 IL2RB IL2RG IL32 IL7R ISG20 ITM2A KLRB1 KLRD1 KLRF1 KLRG1 LAG3 LAT LBH LCK LTB NKG7 OCIAD2 ODF2L PCSK7 PDCD4 PIK3IP1 PIM2 PLAAT4 PNISR PPP2R5C PRDM1 PRF1 PRKCH PTPN7 PYHIN1 RAC2 RASGRP1 RHOH RNF125 RNF19A RORA RPS15A RPS27 RPS3 RUNX3 SEPTIN1 SH2D1A SH2D2A SIT1 SLC38A1 SLFN5 SPOCK2 STAT4 STK17A STK4 SYNE2 SYTL3 TIGIT TNFRSF18 TNFRSF4 TSC22D3 TUBA4A XCL1 ZAP70 ZFP36L2
Column: 18_2024_5196_MOESM7_ESM.xlsx-Table_S1-Unnamed_27

Genes (204): ALOX5AP ANAPC11 ANLN ANP32B ANP32E ARL6IP1 ASF1B ASPM ATAD2 AURKA AURKB BIRC5 BRCA1 BRCA2 BUB3 C1QA C1QB C1QC CACYBP CARHSP1 CBX5 CCDC34 CCNA2 CCNB1 CCNB2 CDC20 CDCA3 CDCA5 CDCA8 CDK1 CDK4 CDKN2C CDKN3 CDT1 CENPE CENPF CENPK CENPM CENPN CENPW CEP55 CHCHD2 CKAP2 CKAP5 CKLF CKS2 CLSPN COMMD4 COX8A CTSB CTSD DDX39A DEK DHFR DLGAP5 DNAJC9 DNASE1L3 DNMT1 DTYMK DUT DYNC2I2 ENO1 EZH2 FAM111A FAM111B FEN1 FOXM1 GALM GAPDH GGCT GGH GINS2 GMNN H2AX H2AZ1 H2AZ2 H4C3 HELLS HINT1 HLA-DRB5 HMGB1 HMGB2 HMGB3 HMGN2 HMMR HNRNPAB HSP90AA1 HSPE1 ICMT IDH2 KIF11 KIF20B KIF22 KIF23 KIFC1 KPNA2 KPNB1 LDHB LIG1 LMNB1 LSM2 LSM4 LSM5 MAD2L1 MCM2 MCM3 MCM4 MCM5 MCM6 MCM7 MELK MGST3 MKI67 MRPL17 MRPL51 MYBL2 MZT2A MZT2B NASP NCAPG NCAPH NDC80 NENF NME1 NME4 NOP56 NPM1 NUCKS1 NUDT1 NUF2 NUSAP1 ORC6 PA2G4 PAICS PARP1 PCNA PHF19 PKMYT1 PLK1 PPIA PRC1 PSME2 PTMA PTMS PTTG1 RACGAP1 RAD21 RAD51AP1 RAN RANBP1 RBBP7 RGS1 RHEB RNASEH2A RPA3 RPL39L RRM1 RRM2 SAE1 SHCBP1 SIVA1 SKA2 SLBP SLC25A5 SMC1A SMC2 SMC3 SMC4 SNRNP25 SNRPB SNRPD1 SNRPF SNRPG SPC25 SPP1 SSRP1 STMN1 SVIP TACC3 TCF19 TK1 TMEM106C TMEM109 TMEM14C TMPO TOP2A TPRKB TPX2 TROAP TUBA1B TUBA1C TUBB TUBB4B TYMS UBB UBE2C UBE2S UBE2T UQCRQ USP1 VDAC3 YWHAH ZDHHC12 ZWINT
Column: 18_2024_5196_MOESM7_ESM.xlsx-Table_S1-Unnamed_28

Genes (23): ABCA1 APOC1 CTSB CTSD CXCL1 FTL FUCA1 GLUL GPNMB HMOX1 IL6 LGALS3 LGMN MT1E MT1F MT1G MT1M MT1X MT2A PSAP SDS SLC40A1 YWHAH
Column: 18_2024_5196_MOESM7_ESM.xlsx-Table_S1-Unnamed_29

Genes (57): AHSA1 APOBEC3A BAG3 BCL2A1 CACYBP CD44 CHORDC1 CLK1 CRYAB DDIT3 DNAJA1 DNAJA4 DNAJB1 DNAJB4 DNTTIP2 EREG FKBP4 G0S2 GADD45B HSP90AA1 HSP90AB1 HSPA1A HSPA1B HSPA6 HSPA8 HSPB1 HSPD1 HSPE1 HSPH1 IER5 IFI30 IL1B IL1RN INHBA JUN JUND KLF2 LDLR MARCKSL1 NR4A1 NUDC PPIF PPP1R15A RGS2 RPL39 SERPINH1 SLC20A1 SLC2A3 SOD2 STXBP2 TIMP1 TNFSF14 TRA2B TSPYL2 UBB ZC3H12A ZFAND2A
Column: 18_2024_5196_MOESM7_ESM.xlsx-Table_S1-Unnamed_30

Genes (96): A2M ACTA2 AEBP1 AGR2 AKAP12 ATP1B1 BGN C1R C1S CALD1 CAV1 CCN1 CCN2 CCND1 CD59 CLDN5 CLU CNN3 COL1A1 COL1A2 COL3A1 COL4A2 COL6A3 CRABP2 CRIP2 CRYAB CTSK CTTN CXCL14 CYB5A DAAM1 DCN DLC1 DSP DSTN EGR1 EMP1 EMP2 EPAS1 EPS8 F2R FILIP1L GNG11 GPX3 HOPX HSPB1 ID1 ID3 IFI27 IFITM1 IGFBP4 IGFBP6 IGFBP7 KRT18 KRT8 LCN2 LMNA LMO7 MAP1B MDK MGP MGST1 MMP9 MT1E MT1M MYL9 NFIB NNMT OCIAD2 PCOLCE PDLIM1 PERP PMEPA1 PPIC PPP1R14A PRSS23 RARRES2 RGS5 S100A13 S100A16 SLPI SOX4 SPARC SPARCL1 SPTBN1 TAGLN TCF4 TFPI TIMP3 TINAGL1 TM4SF1 TNFRSF12A TPM1 TPM2 TSC22D1 VCL
Column: 18_2024_5196_MOESM7_ESM.xlsx-Table_S1-Unnamed_31

Genes (117): AREG ARL4C ARL5B BASP1 CCND2 CD1C CD1E CD69 CD74 CD83 CKS2 CLEC10A CPVL CREM CST3 CST7 CXCR4 DUSP2 DUSP5 EEF1A1 EEF1B2 EEF2 EIF3L FCER1A FCGR2B G0S2 GPR183 GSN GZMB HERPUD1 HLA-DMA HLA-DPA1 HLA-DPB1 HLA-DQA1 HLA-DQA2 HLA-DQB1 HLA-DQB2 HLA-DRA HLA-DRB1 HLA-DRB5 HSP90AA1 HSPA8 HSPE1 IL1B IL1R2 INSIG1 JUNB LGALS2 LITAF LMNA LTB MYADM NAP1L1 NDRG2 NPM1 NR4A2 NR4A3 PAK1 PHLDA2 PKIB PLD4 PMAIP1 PPA1 PPP1R14A PPP1R15A PTPRE REL RGS1 RPL10A RPL11 RPL13A RPL15 RPL18 RPL18A RPL19 RPL22 RPL23A RPL24 RPL27 RPL27A RPL29 RPL3 RPL30 RPL31 RPL32 RPL37A RPL4 RPL5 RPL6 RPL7A RPL8 RPL9 RPLP0 RPS11 RPS13 RPS14 RPS15A RPS16 RPS18 RPS19 RPS2 RPS20 RPS21 RPS23 RPS26 RPS27A RPS3 RPS3A RPS4X RPS5 RPS6 RPS7 RPS8 RUNX3 SGK1 SLC38A1 SPINT2
Column: 18_2024_5196_MOESM7_ESM.xlsx-Table_S1-Unnamed_32

Genes (110): ACSL1 ADM ANPEP APOBEC3A AQP9 ATP13A3 ATP1B3 ATP2B1 B4GALT1 BCL2A1 BIRC3 BTG1 CCL2 CCL20 CCL3 CCL4 CD300E CD44 CDKN1A CEBPB CFLAR CREM CTNNB1 CXCL2 CXCL3 CXCL5 DSE DUSP2 EHD1 ELL2 EMP1 EREG F3 FNDC3B FOSL2 FTH1 G0S2 GK GLIPR2 H3-3B HIF1A ICAM1 IER3 IL1A IL1B IL1RN IL23A IL7R INHBA IVNS1ABP KDM6B KYNU LCP2 LIMS1 LITAF MAP2K3 MARCKSL1 MCL1 MMP19 MXD1 NAMPT NFKB1 NFKBIA NLRP3 NRG1 OLR1 OSM PDE4B PFKFB3 PHLDA1 PLAUR PLEK PLSCR1 PNP PNRC1 PPIF PPP1R15A PTGS2 PTX3 RNF144B RNF19B SAT1 SDC2 SERPINB9 SH3BGRL3 SLC16A10 SLC25A37 SLC2A3 SLC7A5 SOCS3 SOD2 SPHK1 SPP1 SRGN THBD THBS1 TIMP1 TNF TNFAIP3 TNFAIP6 TNFAIP8 TNIP1 TNIP3 TRAF1 TREM1 UPP1 VCAN VEGFA WTAP ZC3H12A
Column: 18_2024_5196_MOESM7_ESM.xlsx-Table_S1-Unnamed_33

Genes (52): ACP5 AKR1B1 APOC1 APOE C1QA C1QB C1QC C2 CCL18 CD59 CD63 CD74 CD9 CTSC CTSD DNASE1L3 FABP3 FCGRT FUCA1 GPNMB GRN HEXA HLA-DMA HLA-DMB HLA-DPA1 HLA-DPB1 HLA-DQA1 HLA-DQA2 HLA-DQB1 HLA-DQB2 HLA-DRA HLA-DRB1 HLA-DRB5 IGSF6 ITM2B LGALS3 LGALS3BP LGMN LIPA MS4A4A MS4A6A NPC2 NUPR1 PLD3 PRDX1 PTGDS RNASE1 SERPINF1 SERPING1 TMEM176B TREM2 VSIG4
Column: 18_2024_5196_MOESM7_ESM.xlsx-Table_S1-Unnamed_34

Genes (110): ADI1 AIF1 AKR1A1 AKR1B1 ANXA5 AP2S1 ARHGDIB ARPC1B ARPC5 ATOX1 ATP6V1F C1QA C1QB C1QC CALM2 CAPG CAPZA2 CAPZB CCL18 CD81 CHCHD10 CLTA COX5A COX5B COX6C COX7C COX8A COXFA4 CTSC CYB5A DAB2 DYNLL1 ECH1 EIF2S2 ENO1 FABP5 FN1 FTL FUCA1 GABARAP GATM GLUL GPX4 GSN HBA2 HBB HINT1 HNMT HSPA8 HSPB1 IDH1 IDH2 IFI27 LDHB LGALS3 LIPA MDH1 MGST3 MSR1 MYL12A NCF4 NDUFA1 NDUFB2 NPC2 NPL NPM1 NUPR1 OST4 PARK7 PCBD1 PEBP1 PFN1 POMP PPDPF PSMA4 PSMA7 PSMB1 PSME2 PTMS RGS10 RHOA RPL15 RPL36AL RPS18 RPS2 RPS28 RPS5 SDCBP SDHB SKP1 SLC25A5 SLC40A1 SMS SRP14 ST13 STMN1 TCEAL8 TMSB4X TPI1 TUBB TXN UBB UCP2 UFC1 UQCR10 UQCRH UQCRQ VAMP8 VSIG4 YWHAH
Column: 18_2024_5196_MOESM7_ESM.xlsx-Table_S1-Unnamed_35

Genes (142): ABCA1 ACE ADGRG6 ADORA3 AKR1B10 ALDH1A1 ANKH ARL4C ATP11C ATP1B1 AXL BASP1 C1orf54 C2 C6orf62 CD163 CD4 CD59 CD5L CD81 CD84 CDH5 CETP CHID1 CISD2 CLIC2 CMKLR1 CNDP2 CR1 CREG1 CRYL1 CTSB CTSD CTSL CXCL12 DHRS3 DLEU7 DST EBI3 EPAS1 EPB41L2 ETV5 EXT1 FCGR3A FCGRT FMNL2 FOLR2 FRMD4A FRMD4B FTL FUCA1 GLO1 GLUL GNAS GNG2 HCLS1 HMOX1 IDH1 IFI27 IFT74 ITGA9 ITLN1 ITM2B KCNMA1 LGMN LILRB5 LIPA LY96 LYVE1 MAF MARCO MCOLN1 ME1 ME2 MERTK MMD MRC1 MS4A6A MS4A7 MSR1 MTSS1 MYO9A NDST3 NFIC NPC2 NPL NR1H3 NRP1 ODAD3 P2RY13 PABPC4 PDE4DIP PDK4 PHACTR2 PIK3AP1 PLAC8 PLTP PRCP PRKCB PRNP PRRG4 RAB20 RAB32 RBP7 RGL1 RGS11 RND3 SCARB2 SCD SCN1B SDC3 SELENOP SGPP1 SIGLEC1 SLC29A1 SLC40A1 SLC44A2 SLC7A8 SLCO2B1 SMPDL3A SNX24 SNX5 SNX9 SPATS2L STOM SUCNR1 TBC1D16 TCF7L2 TIMD4 TMBIM6 TMEM123 TMEM37 TMIGD3 TNFRSF21 TPP1 TRIM14 VCAM1 VMO1 VOPP1 WDR75 WWP1 YBX1
Column: 18_2024_5196_MOESM7_ESM.xlsx-Table_S1-Unnamed_36

Genes (49): A2M AKR1B1 ARHGAP18 C1QA C1QB C1QC CCL13 CD163 CD302 CD74 CTSC CXCL12 DAB2 F13A1 FCGBP FOLR2 FOS GPR34 GYPC HLA-DMA HLA-DPA1 HLA-DPB1 HLA-DQA1 HLA-DQB1 HLA-DRA HLA-DRB1 HLA-DRB5 IGSF21 IL2RA ITM2B LILRB5 MAF MAFB MRC1 MS4A4A NCKAP5 NRP1 P2RY14 PDK4 RBPJ RGS1 RNASE1 SELENOP SESN1 SLC1A3 SLC40A1 SLCO2B1 STAB1 WLS
Column: 18_2024_5196_MOESM7_ESM.xlsx-Table_S1-Unnamed_37

Genes (44): ALOX5AP AXL BCL2 C1QA C1QB C1QC CCL2 CD163 CD59 CD63 CD74 CH25H CHKA CREM DAB2 ELMO1 FOLR2 FRMD4A GPR34 HLA-DPA1 HLA-DPB1 HLA-DQB1 HLA-DRA HLA-DRB1 HLA-DRB5 IFT25 IGF1 ITM2B LGMN LTC4S LYVE1 MAF MAN1A1 MRC1 RGS1 RNASE1 RNASE6 RND3 SELENOP SLC1A3 TNFRSF21 USP53 VSIG4 ZFHX3
Column: 18_2024_5196_MOESM7_ESM.xlsx-Table_S1-Unnamed_38

Genes (149): A2M ABCA1 ADAP2 ADGRG6 AFF3 ALOX5AP AP2A2 ARHGAP18 ARHGAP5 BCAT1 BMP2K C1QA C1QB C1QC C6orf62 CALM2 CCL2 CCL8 CCND1 CD14 CD163 CD163L1 CD200R1 CD209 CD28 CD63 CD84 CD99 CLTC CMKLR1 COLEC12 CREG1 CSF1R CTSB CXCL12 DAAM1 DAB2 DSC2 EGFL7 EMB EPB41L1 EPN2 ETV5 F13A1 FAM13A FCGRT FCHO2 FGFR1 FOLR2 FOXO3 FPR3 FRMD4A FRMD4B FSCN1 FXYD6 GAS2L3 GAS6 GATM GNG11 GOLGA4 GOLIM4 GPR34 GYPC HPGDS HRH1 IFI16 IGF1 IGFBP4 IL2RA IQGAP2 ITGB5 ITM2B ITPR2 ITSN1 JUN KCTD12 LGMN LILRB5 LPAR6 LRP1 LTC4S LYVE1 MAF MAFB MAMDC2 MAN1A1 MARCKS ME1 MEF2C MKNK1 MRC1 MS4A4A MS4A6A MSR1 MYL2 MYO5A NAV2 NFATC2 NFIA NR1D2 NRIP1 NRP1 NRP2 OSBPL1A P2RY14 PCDH12 PDE4DIP PEAK1 PER3 PLD3 PLTP PMP22 PRNP QKI RAB3IL1 RBPJ RGL1 RNASE1 SCN9A SELENOP SERPING1 SESN1 SH3PXD2A SIGLEC1 SLC40A1 SLC4A7 SLC7A8 SLC9A9 SLCO2B1 SNX6 SPATS2L SPRED1 STAB1 STARD13 TACC1 TCF4 TGFBI TLR4 TMEM37 TNFRSF21 TNS1 TPCN1 TPM1 TTN WLS WWP1 ZFHX3 ZFP36L1 ZNF117
Column: 18_2024_5196_MOESM7_ESM.xlsx-Table_S1-Unnamed_39

Genes (50): ACP5 APOC1 ARHGAP18 C1QA C1QB C1QC C3AR1 CCT2 CD300A CD74 CLEC10A CPM CSF1R CTSC CTSH CXCL16 EEF1B2 F13A1 FABP5 FCGR2A GPR34 GSN HEXB HLA-DMA HLA-DMB HLA-DPA1 HLA-DPB1 HLA-DQA1 HLA-DQA2 HLA-DRA HLA-DRB1 HLA-DRB5 HMGA1 LPAR6 MS4A4A MYDGF PARVB PID1 PIK3IP1 RGS1 RGS10 RHBDF2 RNASE1 RNASET2 SPINT2 STAB1 THBD TUBA1B USF2 VSIG4
Column: 18_2024_5196_MOESM7_ESM.xlsx-Table_S1-Unnamed_40

Genes (57): ACP5 ALDH1A1 ANXA2 APOC1 APOE ASAH1 ATP6V1F BRI3 CAPG CCL18 CD63 CD68 CD9 CHIT1 CSTB CTSD CYP27A1 DBI DNASE2 EMP1 FABP5 FBP1 FN1 FTH1 GPNMB GPX4 GSTO1 LAMP1 LAMP2 LGALS1 LGALS3 LGMN LTBP3 MACROH2A1 MARCO MGLL NOP10 NUPR1 OTOA P2RX4 PDXK PLA2G7 PLIN2 PRCP PRDX1 RALA RRAGD S100A10 S100A11 SDC4 TMEM63A TNS1 TREM2 TSN TXN VAT1 VIM
Column: 18_2024_5196_MOESM7_ESM.xlsx-Table_S1-Unnamed_41

Genes (92): ABHD11 ADAM28 AIDA AIG1 AKR1B1 ALCAM APMAP APOC1 APOC2 ARHGAP18 ARL5A BHLHE41 BIN1 C1orf54 C3 CD84 CLEC10A CLEC5A CNDP2 CSF2RA CTSH DAGLB DHRS7 DOCK4 DST EPB41L2 FCER1A FCGBP FCGR2A FCGR2B FMNL3 FRMD4B GPX3 HAMP HAVCR2 HEXA HLA-DOA HLA-DRA HMGN1 HTRA1 IGSF21 IL13RA1 IL18 KLHL5 LAIR1 LAPTM4A LPAR5 LRP1 LUZP1 MEF2A MGAT4A MPC2 NDRG2 NPC2 NUCKS1 OLFML3 OLR1 ORAI2 PALD1 PEA15 PKIB PLAAT3 PLXDC2 PRKAB1 PRKCH PTGS1 PTMS RAC1 RGS10 RGS11 SDCCAG8 SERPINF1 SKIL SLC16A3 SLC39A1 SLC4A7 SNCA SORL1 SPINT2 SPP1 ST3GAL6 SUSD3 TM6SF1 TMEM109 TMEM14C TMEM156 TREM2 TUT4 UBL3 VASH1 YWHAH ZNF791
Column: 18_2024_5196_MOESM7_ESM.xlsx-Table_S1-Unnamed_42

Genes (101): ABCC5 ACP5 AHNAK2 ALCAM ANKH ANKRD28 ANXA1 ANXA2 ANXA4 ANXA5 APOC1 APOE ARHGAP10 BHLHE41 CALM1 CALR CCDC107 CD109 CD276 CD68 CD81 CD9 CLIC1 COPRS CRIP1 CTSD CXCL16 CXXC5 DBI DDAH2 DHRS9 DSTN ECM1 EVA1B FABP5 FCGR2B FN1 FUOM GADD45GIP1 GALM GNAS GPNMB GSN HAVCR2 HCST HEXB HGF HLA-DMA HLA-DPB1 HLA-DQA1 HLA-DQB1 HLA-DRA HLA-DRB1 HLA-DRB5 IFT25 LGALS12 LGALS3 LGMN LHFPL2 LILRB4 LIMA1 LIPA LITAF LPL MATK MGST3 MITF MYO1E NAA20 NENF NTAN1 P2RX4 PDLIM1 PEA15 PHLDA1 PLA2G7 PPARG PRPF40A PTMA RAB13 RAB7B RGCC RTN4 SDC2 SDCBP SLAMF8 SLC38A6 SORBS3 SPP1 SRD5A3 TMED9 TNFSF12 TPM4 TREM2 TUBA1C TUBB TUBB6 VAMP8 VAT1 VEGFB VMO1
Column: 18_2024_5196_MOESM7_ESM.xlsx-Table_S1-Unnamed_43

Genes (23): ALOX5AP BTG1 CD1E CLEC5A CXCR4 GAPT HLA-DRA IFI27L1 IL18R1 LAT2 NASP NDRG2 PCLAF PCNA PKIB RGS11 S100B SORL1 SPINT2 TK1 TPX2 VASH1 YWHAH
Column: 18_2024_5196_MOESM7_ESM.xlsx-Table_S1-Unnamed_45

Genes (129): ABLIM1 ADGRG1 ADGRG5 AHNAK ALMS1 APBA1 AQP3 ARRDC3 ASPNAT ATP8B2 BACH2 BCL11B CA2 CAMK1D CAMK4 CARMIL2 CCL3L1 CCL5 CCR7 CD247 CD28 CD3E CD5 CD6 CD69 CD79A CD8A CD96 CHST2 CIITA CLEC4F CRIP1 CTSW DUSP7 EFNB1 EMP1 ENDOD1 ENHO EP300 ESPL1 ESYT1 ETS1 EVL FCGBP FCGR3A FCMR FIGNL2 GNLY GPR174 GZMH HIVEP3 HLA-DOA HLA-DPA1 HLA-DPB1 HLA-DQA1 ID1 ID2 IGLL5 IKZF3 IL2RB IL32 IL3RA IL7R IRF1 IRF4 ITK ITPR3 JCHAIN KLF12 LAT LBH LCK LEF1 LGALS2 LOC107987464 LOC112268340 LRRC8C LTB LY9 MARCKS MGLL MS4A1 MYADM NFATC2 NID1 NKG7 NPIPA2 NRROS OPTN P2RY10 PLD4 POU2AF1 PPARGC1B PRR5L PTP4A3 PTPRS RASA4 RASGEF1B RHOC RHOF RHOH RNF125 RORA RPL18A S1PR1 SCML4 SEPTIN1 SEPTIN11 SEZ6L SFMBT2 SGK1 SLAMF7 SLC1A4 SMIM11 SNED1 SPN SPOCK2 SPRED1 SYNE2 TAGAP TCF7 TENM4 TENT5C THEMIS TNFSF9 TPPP3 TRNP1 ZAP70 ZNF551
Column: 18_2024_5196_MOESM7_ESM.xlsx-Table_S1-Unnamed_48

Genes (147): ACSL1 ADAM19 ADM AGFG1 ALAS2 ALOX15B AMPH ANKRD34B ANPEP APCDD1 AQP9 AREG ARHGAP24 ARID5B ASGR2 BASP1 C4BPA CD163 CD55 CD82 CDKN2C CES1 CH25H CHI3L2 CHSY1 CLEC4D CLEC4E COMMD3-BMI1 CPM CRISPLD2 CXCR1 DAPK2 DSC2 DYSF ECHDC3 EIF3CL EMB EPHB2 ERLIN1 F5 FAM20A FAM89A FCGR1A FCGR2A FLT3 FLVCR2 GADD45A GASK1B GCA GIMAP1 GIMAP1-GIMAP5 GK GM2A GNG10 GPER1 GPR141 HAL HLX HMGB2 HP HRH2 HSPA6 HTRA1 IFIT1 IFNGR1 IL1RN IL4R IRS2 ITPKC JDP2 KCNE1 KCNG2 KCNJ15 KLF9 KLHL2 KREMEN1 LAMC1 LILRA3 LILRA6 LIMK2 LMNB1 LOC107987433 MAP2K6 MCEMP1 MCTP2 MERTK MGAM MIIP MME MMP25 MMP9 MS4A4A MSR1 MTARC1 MX2 NAIP NCF4 NFE2 NRBF2 NRG1 OPLAH PARP9 PHC2 PIM1 PLBD1 PLSCR1 QSOX1 RGPD1 RIGI RNASE2 RPH3A RPS10-NUDT3 RSAD2 S100A12 S100A8 S100A9 SAP30 SELL SEMA3C SERPINB1 SERPINB9 SH3PXD2B SLA SLC26A8 SMAP2 SMIM3 TEX2 TLR2 TMEM39A TNFAIP3 TNFAIP6 TNFRSF1A TNFSF12-TNFSF13 TNFSF13B TNFSF14 TPST1 TRIM25 TRPV4 UBE2D1 USP18 VMP1 VNN1 VNN2 WASF1 WIPI1 WSB1 ZNF438
Column: 18_2024_5196_MOESM7_ESM.xlsx-Table_S1-Unnamed_49

Genes (59): ABLIM1 ADGRG1 ADGRG5 APBA1 AQP3 ARRDC3 ASPNAT ATP8B2 BACH2 BCL11B CAMK4 CARMIL2 CCL5 CD247 CD3E CD5 CD6 CD79A CD8A CD96 CTSW ENHO ESPL1 FCGBP FCMR FIGNL2 GPR174 GZMH HLA-DQA1 IGLL5 IKZF3 IL2RB ITPR3 JCHAIN LBH LCK LEF1 LY9 MGLL NFATC2 NKG7 OPTN P2RY10 POU2AF1 PRR5L PTPRS RHOH RORA SCML4 SEPTIN1 SGK1 SLC1A4 SPOCK2 SYNE2 TCF7 TENT5C THEMIS TNFSF9 TRNP1
Column: 18_2024_5196_MOESM7_ESM.xlsx-Table_S1-Unnamed_50

Genes (26): ADM ALAS2 ALOX15B AMPH APCDD1 AREG C4BPA CDKN2C CH25H CHI3L2 COMMD3-BMI1 DAPK2 ECHDC3 FAM89A GADD45A GPER1 KCNE1 KCNG2 MCTP2 MME MSR1 RGPD1 SEMA3C TNFSF12-TNFSF13 TNFSF14 TPST1
Column: 18_2024_5196_MOESM7_ESM.xlsx-Table_S1-Unnamed_51

Paper: PMC10963568 (part 2 of 2)
